Gene lists read by software from the paper's tables and supplementary files (Rummagene). Names were converted to human gene symbols, whatever the organism studied; row order is not kept.

Genes (441): AARD, ABCA3, ACAA1, ACAD9, ACSS2, ADAM19, ADH6, ADK, ADRA2A, AGO1, AKR1B15, ALDH5A1, AMIGO2, AMMECR1L, ANKUB1, APBB1IP, AQP6, ARF5, ARHGAP11A-SCG5, ARMCX6, ARPIN-AP3S2, ATG16L2, ATP1B2, ATP5MJ, ATP8A2, AXL, B3GNT5, BANK1, BEND5, BICDL1, BMPR2, BRME1, BTBD16, BTG3, C11orf52, C16orf78, C1QL4, C1QTNF4, C4orf46, C7orf57, C8orf82, CA11, CAB39L, CACNA1S, CACNA2D2, CALY, CAPRIN1, CASKIN1, CCDC71L, CCR4, CCSER1, CD48, CD96, CDC50B, CDH1, CDK2AP1, CDKN1B, CELSR2, CES5A, CGN, CHN1, CHRNE, CHST9, CHURC1, CHURC1-FNTB, CLDND2, CLEC4A, CLTRN, CMKLR2, COG6, COL12A1, COPS7A, CPT1B, CPT2, CSE1L, CSPG5, CUBN, CYP4A11, CYTH1, DAZAP1, DCBLD1, DCPH1, DGKZ, DLX5, DNAAF5, DNAH17, DNAH2, DNAJC25-GNG10, DPYSL2, DUSP2, DYNLT5, DYTN, E2F3, EFEMP1, EPHA2, ERICH3, EYA1, FAIM, FAM111A, FAM167A, FAM227A, FAM78A, FBP1, FERMT2, FGFR2, FHL3, FIGNL1, FOXN1, FRAS1, FREM2, FSCB, FSD1L, FSTL3, GAGE12H, GAPDHS, GHITM, GLP2R, GMCL1, GNAZ, GNE, GPR148, GPR157, GPX2, GRM2, GSR, GUCD1, H2BC10, H2BC21, H3-4, HACD1, HACL2, HCST, HEATR5B, HOXA13, HPS5, HSD11B1, HSD11B1L, HSPA12B, HTR5A, IAH1, ICA1L, IFNW1, IGSF8, IL12RB2, IL18RAP, IL27, IL31, INCENP, INHBC, INPP5D, INSIG2, IRF5, ITGA6, ITPRIP, ITSN1, JUP, KAZALD1, KCNJ18, KCNK12, KCNK2, KCNMB1, KCNMB3, KCTD19, KHDRBS1, KIAA1143, KIF21A, KIF25, KLRB1, KRABD1, KRT19, KRT37, KRT75, KRTAP29-1, KRTAP5-5, LALBA, LAMTOR1, LARP1B, LBP, LCE5A, LDHD, LDLR, LFNG, LIMA1, LIPE, LMNB2, LORICRIN, LOXL2, LRIG2, LRP3, LRRC31, LY6K, MAB21L1, MACIR, MAMLD1, MAN2B2, MANEAL, MAPK8IP2, MAPKAP1, MAPKBP1, MAPT, MEPE, METTL1, MLC1, MLLT6, MMP16, MMP26, MRGPRX3, MRPL22, MRPS17, MSS51, MT1A, MT1F, MTARC2, MTF1, MTM1, MYH2, MYO18A, MYOD1, NAT8, NCKAP1, NCKAP5L, NDST1, NDUFA10, NFKBID, NLGN2, NLRC5, NLRP5, NPY4R2, NR2F6, NR3C1, NR4A2, NUDT3, NXNL2, OAZ2, OLIG1, OR10G2, OR10J1, OR10S1, OR2A2, OR2AE1, OR51A7, OR51B6, OR51L1, OR52N4, OR56B4, OR7G1, OR8G1, ORAI2, P4HTM, PADI1, PADI2, PCDHGC3, PCGF1, PDE9A, PEAR1, PERP, PGA5, PGK2, PIERCE2, PIPOX, PLA2G4D, PLD1, PLK5, PLPP4, PLXNA3, PMEL, PMFBP1, PMP2, PNPLA6, POFUT2, POFUT3, POLR1B, POTEF, POTEI, POU4F3, PPAN-P2RY11, PPIAL4H, PPP1R14A, PPP1R3B, PPP2R3A, PPP5C, PRAMEF15, PRAMEF5, PRL, PROSER2, PRR16, PRSS2, PSMA8, PSMD9, PSMF1, PTPRD, RAMP3, RAP1GAP, RAPGEF4, RASL12, RBM46, RBP5, REL, RELN, RGPD1, RGPD2, RGS2, RHEX, RIPK4, RND2, RNF213, RPH3A, RSPO1, SAPCD2, SCN5A, SEC11A, SEC14L2, SEC61G, SELENOO, SELENOS, SEPTIN6, SERGEF, SERINC2, SFRP1, SFTA2, SH3BGRL3, SH3BP4, SHISAL2A, SIAH2, SIGLECL1, SLC10A5, SLC13A3, SLC16A5, SLC17A1, SLC28A2, SLC2A10, SLC2A3, SLC35D1, SLC35E4, SLC43A2, SLC44A3, SLC48A1, SLC50A1, SLC5A4, SLC6A3, SLC9A9, SLC9C1, SMIM29, SMO, SMR3B, SNTG1, SNX6, SOHLH2, SPATA31A1, SPATA4, SPATA45, SPP2, SPRR2D, SRSF9, SSBP4, SSX2, SSX2B, SSX2IP, ST6GALNAC3, STARD13, STK38L, STK39, STON1, STT3B, STXBP2, SUMO1, SYCN, SYNPO2L, TAS2R4, TAX1BP1, TBC1D28, TBC1D9, TBX18, TDP1, TECTA, TEX261, TEX44, TFEC, TGFB1, THAP8, THEM5, TIMM10B, TIMM22, TIMM23B, TLL2, TM4SF18, TMEM141, TMEM178B, TMEM222, TMEM243, TMEM31, TMEM91, TMOD3, TMPRSS5, TNPO2, TOB2, TRIM11, TRIM46, TRIM49D1, TRIM49D2, TRPC6, TTC9C, TTLL2, TUBB2A, TYMS, UBR1, UBXN11, UCHL5, UCP1, UGGT1, USF1, USP2, USP44, VEPH1, VGLL4, VPS39, VPS72, WDPCP, WDR59, WDR62, WSCD1, WWC2, ZBED1, ZC2HC1C, ZC3H12A, ZC3H6, ZCWPW2, ZFAND3, ZKSCAN5, ZMAT5, ZMIZ2, ZMYM3, ZNF354C, ZNF382, ZNF431, ZNF444, ZNF45, ZNF705G, ZNF790, ZNF860, ZNRF3
Column: 41408_2023_863_MOESM4_ESM.pdf-592-SRPK3
Caption: genome-wide CRISPR-Cas9-mediated knockout screens in haploid and diploid KBM7 cells (Fig. 4c, Supplementary Table **3**)  Supplementary Table 3

Genes (363): ABI2, ACTL7A, ACTN1, ACTR5, ACYP2, ADCYAP1, ADGRL3, AKR1D1, AMY2A, ANKAR, ANKRD2, ANO8, AP4B1, APOBEC3G, ARL17A, ARL17B, ARRDC4, ASMTL, ATP1A4, ATP5MF-PTCD1, ATP6V1C2, AUH, AZI2, B4GALNT1, BCO2, BHLHA9, BIVM, BLOC1S6, BMF, BMI1, BPIFB1, BZW2, C17orf100, C17orf78, C1QTNF2, C1QTNF9, C1QTNF9B, C4BPB, C8orf76, CABP5, CACNA1D, CATSPER2, CCDC117, CCDC146, CCDC150, CCDC17, CCDC183, CD52, CD53, CD81, CFAP157, CFAP52, CHGB, CHST15, CIRSR, CKLF, CKLF-CMTM1, CLC, CLEC18A, CLPS, CMC1, COL9A2, COMMD3-BMI1, CPXM1, CRYZL1, CT55, CTRB1, CTRB2, CTSA, CXorf49, CXorf49B, DAB2IP, DCD, DEDD2, DENND6B, DHRS7, DLG3, DLX1, DLX4, DMRTC1, DMRTC1B, DOC2A, DOCK6, DRC11, DUS4L-BCAP29, DUSP29, ECEL1, EFHB, EFR3B, ENOX2, ENTREP1, ERCC5, ESPL1, F13A1, FAM13C, FAM209B, FAM219A, FAM86B1, FAM9A, FBXL7, FCRL3, FPGT-TNNI3K, FXYD6, FXYD6-FXYD2, FYTTD1, GALNT16, GALNT4, GATAD2B, GCFC2, GIMAP1-GIMAP5, GIMAP5, GJB2, GK5, GOLGA8A, GOLGA8B, GOLGA8J, GOLGA8N, GP5, GPD1, GRAP2, GRIN2B, GRK3, GSTM3, GTF3C5, H2BC12, HBA1, HBA2, HIPK3, HLA-DRB5, HMGB3, HMX2, HSFX2, HSPA12A, HSPA4, HTR2A, IDH2, IFI16, IFI27L2, IFNL2, IGDCC4, IGF2, IL1R1, IL4I1, INHBE, INTS8, IQCJ-SCHIP1, ISY1, ISY1-RAB43, ITGAE, KBTBD3, KCNQ2, KCTD9, KDM5A, KIAA1586, KIF13A, KIT, KLF14, KLF17, KLHL30, KLHL31, KRTAP19-8, KRTAP23-1, KRTAP25-1, KRTAP5-10, KRTAP5-11, KRTAP5-2, KRTAP5-3, KRTAP9-1, KRTAP9-2, KRTAP9-8, LAMA1, LCE1A, LCE1C, LCE2C, LCTL, LGALS9B, LIF, LILRA2, LILRA6, LONP2, LRRC37A2, LY75, MAGEA3, MAGEA9, MAGEA9B, MAPK14, MCM9, MEA1, MEF2B, MEP1B, MOB2, MPEG1, MRPL14, MT1B, MT1E, MTF2, NDOR1, NDUFAF3, NEFM, NKIRAS1, NLRX1, NME1, NMU, NOG, NOMO3, NPIPA1, NPIPA2, NPIPA3, NPY4R, NR1I2, NT5C3A, NTF3, NUCKS1, NUDT10, NUP35, NXPE1, OR11G2, OR12D2, OR1L1, OR2T1, OR2T2, OR2T35, OR2T8, OR5M9, ORM2, PAGE2, PCDHB10, PCDHGA8, PCDHGB4, PCID2, PDE3B, PGA3, PGA4, PGAM1, PIP4P2, PKNOX2, PLEKHG7, PLGLB1, PLGLB2, PNKD, POC1B-GALNT4, POLR2J, POLR2J3, POTEG, POTEJ, PRAMEF11, PRAMEF17, PRAMEF4, PREX2, PRG2, PRG3, PRH1, PRKAR2B, PRKRIP1, PRND, PROS1, PRR23D1, PRR23D2, PRY, PRY2, RAB40A, RAB40AL, RAET1L, RASGEF1A, RBM4, REN, RFX2, RFX5, RGPD4, RGPD8, RHOXF2, RILPL1, RIMBP3, RIMBP3B, RIMBP3C, RIN1, ROPN1B, RPP40, RSRP1, RUFY4, RUMY2, SAA2, SAA4, SCHIP1, SCN11A, SDF4, SEC24D, SELENOW, SEPTIN14, SEPTIN4, SFTPA2, SHCBP1, SLBP, SLC1A3, SLC25A35, SLC25A39, SLC5A7, SLC60A2, SLC6A9, SLC9C2, SMAP1, SMARCA2, SMIM21, SMR3A, SNRK, SPANXN5, SPATA31A5, SPDYC, SPIN2B, SPRR2F, SRGAP2, ST6GALNAC2, STAC, SULT1A3, SULT1A4, SYNPO2, TBCEL-TECTA, TBPL1, TCL1A, TDO2, THEMIS, TMEM174, TMEM54, TMEM82, TNNI3K, TOP3B, TP73, TPM3, TPSG1, TRABD2B, TRAFD1, TRIM39-RPP21, TRIM64C, TRIM73, TRIM74, TRIO, TRPV4, TXNDC11, TYW1, UBE2G1, UBE2O, UBL7, UGT1A5, UGT2A1, UQCC3, VAMP3, VWA2, WDR87, YEATS2, ZBTB4, ZBTB43, ZBTB9, ZC3H11B, ZDHHC24, ZFHX3, ZIC2, ZNF208, ZNF257, ZNF324B, ZNF552, ZNF816, ZNF93, ZSCAN21
Column: 41408_2023_863_MOESM4_ESM.pdf-594-FAM160A2
Caption: genome-wide CRISPR-Cas9-mediated knockout screens in haploid and diploid KBM7 cells (Fig. 4c, Supplementary Table **3**)  Supplementary Table 3

Genes (444): AASDHPPT, ABCE1, ABCF1, ABHD11, ACLY, ACO2, ACSL4, ACTB, ADAT2, ADAT3, ADSL, AFG2A, AFG2B, AK2, ALAD, ALAS1, ALDH18A1, ALDOA, ALG1, AMD1, AP2M1, AP2S1, APEX1, ARIH1, ARMC7, ARPC4, ATL2, ATP1A1, ATP2B1, ATP5F1A, ATP5F1C, ATP5F1E, ATP5PB, ATP6V1G1, ATPAF2, BCS1L, BUB3, BUD23, CCNH, CDIN1, CDIPT, CDK7, CENATAC, CFAP20, CHCHD4, CHD4, CHMP3, CHMP5, CIAO1, CIAO2B, CLNS1A, COASY, COMMD3, COQ2, COX14, COX15, COX16, COX17, COX4I1, CPSF3, CPSF4, CTC1, CTDNEP1, CTDP1, CTU1, CYCS, DAD1, DAP3, DARS1, DARS2, DCAF7, DCPS, DCTN5, DDX21, DDX28, DDX54, DDX55, DDX59, DHPS, DHX16, DHX33, DHX36, DIS3, DKC1, DNAJC24, DNAJC8, DOHH, DPAGT1, DPH1, DPH2, DPH3, DPH6, DR1, DTYMK, DUT, DYNLL1, EARS2, EEFSEC, EHMT2, EIF1AX, EIF4G1, EIF6, ELP2, ELP3, ELP5, EMC6, EXOSC2, F8A1, F8A2, F8A3, FBXW11, FCF1, FDX2, FDXR, FH, FIS1, FLII, FNTB, GADD45GIP1, GART, GATB, GCLC, GEMIN6, GFM1, GFM2, GINS2, GMPPB, GMPS, GNB1L, GNL3, GPHRA, GPHRB, GPN1, GPX4, GSS, GTF2B, GTF3C4, GTF3C5, GTPBP4, HARS2, HEMK2, HMBS, HSCB, HSD17B12, HSPA14, HUS1, ILF3, IMP4, INTS12, ISCU, ISY1, ISY1-RAB43, ITPK1, LARS2, LIAS, LIPT1, LIPT2, LONP1, LRPPRC, LSM10, LSM11, LTO1, MARCHF5, MARS1, MARS2, MBTPS1, MCAT, MCRS1, MDN1, MECR, MED18, MED23, METTL1, METTL17, MFN2, MICOS10, MIPEP, MIS18A, MMGT1, MOCS3, MRE11, MRPL10, MRPL11, MRPL15, MRPL30, MRPL34, MRPL4, MRPL41, MRPL44, MRPL46, MRPL52, MRPL57, MRPS12, MRPS14, MRPS16, MRPS18A, MRPS21, MRPS22, MRPS25, MRPS27, MRPS33, MRPS35, MRPS5, MRPS9, MTCH2, MTG1, MTHFD1, MVD, MVK, NAA10, NAA20, NAA25, NADK2, NAE1, NARS2, NEDD8, NELFB, NELFCD, NHLRC2, NHP2, NLE1, NMD3, NOA1, NOL12, NOL6, NOP10, NOP16, NOP2, NPIPA1, NPIPA2, NPIPA3, NPIPA7, NPIPA8, NPIPA9, NR2C2AP, NSMCE1, NUBP1, NUBP2, OGT, OPA1, OSGEP, OXSM, PAICS, PAK1IP1, PARS2, PCBP1, PCBP2, PDPK1, PEDS1-UBE2V1, PELO, PELP1, PET117, PEX10, PFAS, PFDN2, PFN1, PGAM1, PGAM4, PGD, PGGT1B, PGS1, PIK3C3, PIK3R4, PMPCB, PMVK, PNPT1, POLR1D, POLR1G, POLR3B, POLR3K, POP7, PPA2, PPAN, PPAT, PPCDC, PPCS, PPP4C, PPP6C, PRMT1, PRMT5, PRORP, PSMG1, PSMG2, PSTK, PTAR1, PTCD3, PTPMT1, PWP2, QRSL1, RAB5C, RABIF, RAD1, RAD9A, RARS2, RBM18, REXO2, RFK, RFT1, RHEB, RIC1, RNASEH2A, RNF103-CHMP3, RNGTT, RPE, RPL17, RPP14, RPP21, RPP30, RPS16, RPS21, RPUSD4, RSL1D1, RSL24D1, RTCB, RTEL1, RTF1, SACM1L, SARS2, SBDS, SCAP, SCD, SCO2, SDHA, SDHAF2, SDHB, SEC61B, SELENOI, SEPHS2, SEPSECS, SHMT2, SLC25A19, SLC25A26, SLC38A5, SLC5A3, SMC5, SMC6, SNF8, SNRNP35, SNRNP40, SPPL3, SPRING1, SRD5A3, SREBF1, SRM, SRPRA, STEEP1, STRAP, SURF6, SYS1, TAF1C, TAF8, TARDBP, TBC1D3, TBC1D3B, TBC1D3C, TBC1D3D, TBC1D3E, TBC1D3F, TBC1D3G, TBC1D3H, TBC1D3I, TBC1D3K, TBC1D3L, TBCB, TEDC1, TELO2, TFAM, THG1L, TIMM9, TIPRL, TKT, TMEM242, TMEM41B, TNPO1, TOMM20, TOMM70, TOP3A, TP53RK, TPI1, TPRKB, TPT1, TRAIP, TRAPPC11, TRIAP1, TRIT1, TRMT5, TRMT6, TSLIG3B, TSR2, TUBD1, TWNK, U2SURP, UBA3, UBE3D, UCHL5, UHRF1, UMPS, UQCRC1, UROD, UROS, USO1, USP17L1, USP17L10, USP17L11, USP17L12, USP17L13, USP17L15, USP17L17, USP17L18, USP17L19, USP17L2, USP17L20, USP17L21, USP17L22, USP17L24, USP17L25, USP17L26, USP17L27, USP17L28, USP17L29, USP17L30, USP17L4, USP17L5, USP17L8, UXT, VRK1, WARS2, WDR18, WDR3, WDR77, WDR82, XPO5, XRCC2, XRCC3, XRCC5, XRCC6, XRN1, XRN2, YARS1, YEATS4, YKT6, ZCRB1, ZPR1, ZRSR2
Column: 41408_2023_863_MOESM4_ESM.pdf-595-TMEM189
Caption: genome-wide CRISPR-Cas9-mediated knockout screens in haploid and diploid KBM7 cells (Fig. 4c, Supplementary Table **3**)  Supplementary Table 3

Genes (442): AAGAB, ABCB7, ACD, ACTR1A, ACTR3, AFG3L2, AGAP4, AGO2, AGPAT5, AGPS, AIRIM, AK6, ALG14, ALG2, ALG6, AP1G1, AP1M1, API5, AQR, ARFRP1, ARPC4-TTLL3, ATG9A, ATP5MF-PTCD1, ATP6V0B, BDP1, BLM, BOD1L1, BOP1, BPTF, BRD1, BRF2, BRIX1, BTF3, BUD31, CAB39, CAND1, CCNF, CCT4, CDK12, CEBPA, CENPC, CENPX, CEP120, CFAP298-TCP10L, CFDP1, CFLAR, CHD1, CHMP6, CHMP7, CHORDC1, CHTOP, CINP, CLPP, CMIP, CNOT9, COQ3, COQ5, COX20, COX5A, COX6C, COX7C, CPSF6, CREBBP, CSTF2, CUL3, CYB5B, DCAF13, DCAF15, DCTN6, DDX39B, DDX46, DHDDS, DHRSX, DHX37, DICER1, DNAJC17, DNLZ, DNM2, DRAP1, DUSP9, DYRK1A, ECD, EFL1, EIF3E, EIF3L, EIF3M, EIF5A, ELAC2, EMC4, EMC7, EMG1, EPRS1, ERAL1, ERCC3, ERCC4, EXOC1, EXOC2, EXOC3, EXOSC10, EXOSC4, EXOSC5, EXOSC7, EXOSC8, FANCB, FANCD2, FARSB, FASTKD5, FBL, FDX1, FEN1, FLAD1, FOXD4L3, FOXD4L6, FXN, GABPB1, GALE, GATA2, GATAD1, GCLM, GEMIN7, GET3, GET4, GFPT1, GINS3, GNPAT, GOLGA6D, GPN2, GRWD1, GTF2E2, GTF2F1, GTF2H3, GTF3C6, GTPBP6, H2AZ1, HDAC3, HMGCS1, HNRNPF, HSPA9, HSPD1, HTT, IKZF2, INTS13, INTS3, INTS4, INTS7, IPO13, ISCA1, ISCA2, IST1, KANSL3, KAT5, KAT8, KDM2A, KDSR, KGD4, KRR1, LAGE3, LARP1, LCMT1, LDB1, LENG8, LETM1, LIG3, LSG1, LSM5, LUC7L3, LYRM4, MAGOH, MAP3K7, MCM2, MCM3, MCM6, MCMBP, MED10, MED11, MED13L, MED22, MED24, MED26, MED31, MED6, MEN1, METTL14, MGAT1, MIS18BP1, MNAT1, MOB4, MON2, MPHOSPH10, MPI, MRPL13, MRPL14, MRPL19, MRPL21, MRPL22, MRPL36, MRPL38, MRPL45, MRPL54, MRPL55, MRPS10, MRPS17, MRPS24, MRTO4, MSTO1, MTFMT, MTR, MTRR, NAF1, NAT10, NCAPD2, NCBP1, NCBP2, NDUFV1, NIP7, NIPBL, NKTR, NMT1, NOLC1, NPIPB3, NPIPB4, NPIPB5, NRBP1, NRF1, NSA2, NUDC, NUDT21, NUF2, NUP54, NUP85, OPA3, OR4F5, ORC4, ORC5, PARL, PDE12, PDS5A, PES1, PET100, PEX13, PEX16, PEX2, PEX6, PFDN1, PFDN5, PGLS, PGM3, PGP, PHAX, PHF5A, PIH1D1, PISD, PLAA, PNKP, POC1A, POLD1, POLR1A, POLR1B, POLR1C, POLR1H, POLR2K, POLR3C, POLRMT, POMP, POU2F1, PPA1, PPIL4, PPOX, PPP1R11, PPP1R35, PPP2R1A, PPP6R3, PRELID1, PRKDC, PRKRIP1, PSMB3, PSMD11, PSMD13, PTPA, PUS3, QARS1, RAD17, RAD51, RAD51D, RANBP1, RASA2, RBM14-RBM4, RFC2, RMI1, RNF146, RNF31, RPAIN, RPEL1, RPF2, RPIA, RPL10A, RPL17-C18orf32, RPL19, RPL21, RPL27A, RPL31, RPL35A, RPL36, RPL37A, RPL5, RPL7, RPL7A, RPL8, RPN2, RPP40, RPS11, RPS14, RPS19, RPS19BP1, RPS2, RPUSD3, RRP1, RRP15, SAMD4B, SAP18, SCYL1, SDAD1, SEC16A, SEPHS1, SEPTIN7, SETD1A, SFSWAP, SHQ1, SIN3A, SKA2, SKIC8, SLC2A1, SLC30A9, SLC7A6OS, SMARCB1, SMARCD2, SMC1A, SMC3, SMG8, SMN1, SMN2, SNAPC1, SNAPC4, SNUPN, SOD2, SOS1, SP1, SPICE1, SPTSSA, SRSF1, SRSF6, SS18L2, STAG2, STARD7, STMP1, STX18, SUDS3, SUPT4H1, SUPV3L1, SUZ12, TADA2A, TADA2B, TADA3, TAF1B, TAF2, TAF4, TAF7, TAMM41, TANGO6, TBC1D31, TBCD, TEN1, TERF2, THAP1, TIMCC, TIMELESS, TIMM13, TMA16, TOMM22, TOR1AIP2, TRAPPC4, TRAPPC5, TRPM7, TSEN2, TSLIG1, TTC14, TTI2, TTK, TUBA1B, TUBGCP5, TXNRD1, UBA5, UBAP2L, UBE2I, UBE2J2, UBE2K, UBE2M, UBL5, UBTF, UPF2, UQCR10, URM1, USE1, USP22, USP7, USP9X, UTP11, UTP25, UTP4, VEZT, VHL, VMP1, VPS13D, VPS18, VPS25, VPS26A, VPS36, VPS45, VPS52, WASHC5, WDR25, WDR36, WDR4, WDR46, WDR5, WDR7, WDR75, WNK1, WRAP53, XAB2, XPNPEP3, XPOT, ZBTB11, ZC3H18, ZCCHC9, ZFC3H1, ZFP36L2, ZFR, ZMYND8, ZNF644, ZNHIT2, ZNHIT3
Column: 41408_2023_863_MOESM4_ESM.pdf-597-RAD51C
Caption: genome-wide CRISPR-Cas9-mediated knockout screens in haploid and diploid KBM7 cells (Fig. 4c, Supplementary Table **3**)  Supplementary Table 3

Genes (429): ABCD4, ACAD9, ACTL6A, ACTR5, ADIPOR2, ADRB3, ADSS2, ANAPC11, ANAPC4, ANKFY1, ARMH3, ASH2L, ATF7IP, ATM, ATP13A1, ATP5F1D, ATP5PF, ATP5PO, ATP6AP2, ATP6V1A, ATP6V1E1, ATP6V1H, ATR, ATXN10, BABAM1, BAP1, BCAS2, BIRC2, BLTP2, BORCS7, BRCA2, BRIP1, BRMS1, C19orf25, C1D, CAD, CAMLG, CCDC12, CCDC174, CCNC, CCNL1, CDC123, CDC23, CDC45, CDC7, CDS2, CENPA, CENPK, CENPN, CEP295, CHAF1B, CHAMP1, CIT, CITED2, CLASRP, CLTC, CMAS, CMPK1, CMTR2, CNOT4, COG2, COG4, COG8, COP1, COPS3, COPS4, COX10, CPSF1, CRCP, CRLS1, CRNKL1, CSNK1A1, CSNK2B, CSTF1, CTNNBL1, CUL1, CWC25, CXXC1, CYC1, DAXX, DCP2, DCTD, DCTN3, DDI2, DDX17, DDX18, DDX27, DDX47, DDX49, DDX51, DENND6A, DERL1, DGCR8, DGKD, DHFR, DHX29, DMAP1, DNA2, DNAJA3, DNMT1, DOT1L, DPY30, DROSHA, DSCC1, E4F1, EED, EEF2, EIF2S1, EIF3D, EIF3K, ELOC, ELOVL1, ELP4, ENSA, ESCO2, ETF1, ETNK1, EXOC7, EXOSC1, EXOSC3, FAF2, FANCC, FANCF, FANCM, FAU, FBXO11, G6PD, GAK, GANAB, GDI2, GGCT, GLS, GNE, GNL2, GNPNAT1, GOLT1B, GPATCH1, GSR, GTF2A1, GTF3C1, H2AB2, H2AB3, H2AC18, H2AC19, H2BC21, HARS1, HBS1L, HCFC1, HELQ, HINFP, HIVEP1, HJURP, HMGB1, HNRNPC, HNRNPK, HSD17B10, HSF1, HSPA5, HSPBAP1, ICMT, IMMT, IMP3, INO80, INTS5, INTS9, IRF2BP1, IRF2BP2, ITFG1, IWS1, KAT7, KDM4A, KMT2D, KRAS, LAMTOR4, LDLR, LIG1, LIN52, LOC100288966, LOC102724159, LPCAT1, LSM12, LSM2, LSM3, LSM7, LTV1, MALSU1, MATR3, MAU2, MCM7, MED15, MED16, MED17, MED27, MED4, METAP2, METTL23, MFF, MIOS, MPDU1, MRM2, MRPL16, MRPL23, MRPL32, MRPL35, MRPL48, MRPL50, MRPS11, MRPS2, MRPS23, MRPS28, MRPS30, MRPS6, MSL1, MTERF4, MTG2, MTPAP, MTRF1L, MTX1, MYBBP1A, MYLIP, NAA30, NAA35, NANS, NAPA, NARS1, NBAS, NCAPD3, NDC1, NDRG3, NDUFAF8, NDUFB8, NDUFS1, NDUFS5, NEDD8-MDP1, NELFA, NFRKB, NGDN, NOL11, NOL8, NOP56, NOP9, NPIPB12, NPIPB13, NPIPB2, NPM1, NRDC, NSMCE2, NSUN4, NUCLEOLIN, NUDT5, NUP50, NUS1, NXT1, OAZ1, ODR4, OGA, ORC3, PAFAH1B1, PAM16, PDCL, PEX19, PEX5, PFDN6, PHB2, PHF6, PIN1, PINX1, PMF1-BGLAP, PNO1, POLD2, POLD3, POLR2F, POP4, PPIE, PPIL1, PPP1CB, PPP1R7, PPP2R2A, PRC1, PRDM10, PRIM1, PRIM2, PRUNE1, PSMA1, PSMB7, PSMC2, PSMG4, PTGES3, PUS7, RAB3GAP2, RALGAPB, RAN, RBM17, RBM19, RBM25, RBM48, RBM5, RFC3, RFWD3, RFX1, RINT1, RMI2, RMND1, RNASEH2C, RNASEK, RNF40, RPA3, RPAP2, RPL11, RPL18A, RPL22, RPL23A, RPL26, RPL38, RPL39, RPL4, RPL7L1, RPN1, RPS12, RPS24, RPS6, RPS7, RRP9, RSRC2, RTTN, SAFB, SAP130, SBNO1, SCFD1, SDHD, SEC22B, SEL1L, SENP1, SETD2, SF3B6, SINHCAF, SKA1, SLC20A1, SLC25A32, SLC25A51, SLC35B1, SLX4, SMARCA4, SMARCAL1, SMARCD1, SMG5, SMG9, SNAPC3, SNIP1, SNRPB2, SNRPD3, SNRPF, SPC25, SPDYE5, SPI1, SRF, SRP54, SRPRB, SRRT, SRSF10, SRSF11, SSRP1, STK11, SYVN1, TACC3, TAF10, TAF3, TAF5L, TAF6L, TAPT1, TARS1, TBCE, TBL3, TCEA1, TCF3, TERT, TEX10, TFB1M, TFRC, THAP12, TIMM22, TIMM23, TINF2, TIPIN, TMEM258, TOE1, TOP1, TRAF2, TRAPPC2L, TRAPPC8, TRIM43, TRMT1, TSC22D2, TSEN34, TSFM, TSR1, TTC4, TUBB, TXN, UBA1, UBXN7, UFSP2, UNC45A, UQCRC2, UQCRQ, USP36, USP5, UTP18, UTP6, VAPA, VPS11, VPS35L, VPS37A, VPS8, WDR12, WDR26, WDR33, WDR44, WDR55, WDR70, YJU2, YRDC, YY1, ZBTB17, ZC3H3, ZFAT, ZMAT5, ZNF236, ZNF384
Column: 41408_2023_863_MOESM4_ESM.pdf-598-TRAPPC3
Caption: genome-wide CRISPR-Cas9-mediated knockout screens in haploid and diploid KBM7 cells (Fig. 4c, Supplementary Table **3**)  Supplementary Table 3

Genes (420): AAAS, ABT1, ABTB1, ACAA1, ACOX1, ACTR8, ADRM1, AEBP2, AGAP5, AGAP6, AHCYL1, AIFM1, AIP, AJM1, ALG12, ALG3, ANAPC2, ANAPC5, APC, ARGLU1, ARNT, ARPC3, ATAD2, ATG16L1, ATG5, ATP6V1C1, ATP9B, ATRIP, ATXN2L, AURKAIP1, B4GALT3, BAZ1B, BCL9L, BCR, BECN1, BMS1, BOLA2, BOLA2-SMG1P6, BORCS8, BRD9, BTAF1, BUB1B, BYSL, C1GALT1, C6orf62, C9orf78, CACNG1, CARNMT1, CASC3, CBFB, CCAR1, CCDC22, CCDC32, CCDC93, CCP110, CCT5, CDC37, CDC40, CDC73, CDK9, CDKN2AIP, CEBPZ, CENPH, CENPL, CENPO, CEP135, CEP152, CEP57, CEP63, CEP97, CERT1, CIP2A, CKAP5, COG3, COG7, COMMD3-BMI1, COMMD4, COPB2, COPE, COPG1, COPS2, COPS8, COQ7, CPSF2, CTDSP1, CTDSPL2, DCAF1, DDX11, DDX23, DDX5, DDX56, DIDO1, DNAJC13, DNM1L, DPF2, DPM1, DYNC1H1, DYNC1I2, DYNC1LI1, EEF1A1, EFR3A, EHMT1, EIF2B1, EIF2B4, EIF3B, EIF4A1, EIF5, EMC3, ENY2, EPG5, ERG, ESF1, EWSR1, EXOC5, EXOSC6, FAAP100, FANCA, FANCE, FBXL15, FGFR1OP2, FITM2, FOCAD, FOXD4L4, FOXK1, FTSJ3, FUBP1, FUS, FZR1, GABPA, GARS1, GEMIN5, GFI1, GIGYF2, GLE1, GLMN, GNL3L, GOLGA6C, GPKOW, GPR19, GSE1, GSPT1, H2AC13, H2AC14, H2AX, H2BC4, H2BC7, H3-7, H3C13, H3C14, H3C15, HAT1, HAUS6, HAUS8, HGS, HIF1A, HK2, HMGXB3, HNRNPA2B1, HNRNPM, HNRNPU, HSPA8, HSPE1, IDH3A, IGBP1, INO80B, INTS11, INTS15, INTS2, IRF2, JMJD6, JPH1, JTB, KEAP1, KHDC4, KIF18B, KMT5A, KPNA2, LAMTOR2, LARS1, LIMS3, LIMS4, LIN37, LIN9, LPCAT3, LRRC37A2, MAPK14, MAPKAPK5, MCM9, MPHOSPH6, MRGBP, MRM3, MRPL20, MRPL27, MRPL33, MRPL42, MRPL43, MRPL49, MRPS15, MRPS31, MRRF, MTERF3, MTHFS, MYC, NAA50, NADK, NBPF10, NDC80, NDUFA2, NDUFB11, NDUFS2, NFYC, NGRN, NHEJ1, NOM1, NOMO1, NOP53, NPIPB11, NPR3, NSF, NSFL1C, NSUN2, NUDCD1, NUFIP1, NUP133, NUP155, NUP93, NVL, OGDH, OR4F16, OR4F29, OR4F3, OTUB1, PAPOLG, PARG, PAXIP1, PBX2, PDAP1, PDIA6, PDSS1, PDXK, PHKA2, PI4KB, PIKFYVE, PIM1, PKM, PKMYT1, PLRG1, PNISR, PNN, POLG, POLR1F, POLR2B, POLR2C, POLR2G, POLR2I, POLR2J2, POLR3D, POTED, POTEM, PPIAL4A, PPP1R10, PPP4R3A, PQBP1, PRPF19, PRPF40A, PRPF6, PSMB1, PSMB2, PSMB5, PSMC1, PSMC3, PSMC5, PSMC6, PSMD1, PSMG3, PTGDR2, PYM1, RAB11A, RAB5IF, RAF1, RANBP3, RARA, RBBP6, RBM10, RBM12, RBM14, RBM27, RBM39, RBMX, RCE1, REV3L, RFC4, RIF1, RNF19A, RNF24, RNF8, RPAP3, RPF1, RPL10, RPL12, RPL23, RPL27, RPL30, RPL41, RPL6, RPL9, RPLP0, RPLP2, RPS10, RPS15, RPS15A, RPS29, RPS6KB1, RPS8, RPS9, RPSA, RRM1, RUNX1, RUVBL1, SAP30, SART3, SCAF8, SEC13, SERBP1, SF3B1, SF3B5, SIAH1, SIRT1, SKI, SKIC3, SLC35A2, SLC39A7, SLC7A8, SLTM, SLX9, SMARCC1, SMG6, SMG7, SNAP23, SNAPC5, SNRNP70, SNRPA, SNRPB, SNU13, SP2, SPDYE1, SPDYE18, SPDYE21, SRSF5, SS18, STK35, STK40, STUB1, STX4, SUB1, SUGP1, SURF1, SUV39H1, TAF1, TAF12, TBCA, TBP, TECR, TFDP1, TFIP11, TGS1, THOC1, THOC5, TIMM50, TIMM8A, TIPARP, TMED10, TMED2, TNIP1, TNPO3, TNRC6A, TNRC6B, TONSL, TOPBP1, TPX2, TRAPPC12, TRIP13, TRMT10C, TRNT1, TSEN15, TUBB4B, TUBGCP4, TXNDC12, UFC1, UFM1, USP15, USP8, UTP14A, UTP3, UVRAG, VBP1, VMA12, VMA21, VPS35, VPS53, VSIR, WAC, WAPL, WDR1, WSB2, YBX1, YLPM1, YPEL5, ZC3H7A, ZC3H8, ZCCHC8, ZNF143, ZNF148, ZNF207, ZNF335, ZNF395, ZNG1B, ZNHIT6, ZRANB2, ZZZ3
Column: 41408_2023_863_MOESM4_ESM.pdf-599-CCDC47
Caption: genome-wide CRISPR-Cas9-mediated knockout screens in haploid and diploid KBM7 cells (Fig. 4c, Supplementary Table **3**)  Supplementary Table 3

Genes (390): AAMP, ABCC2, ABL1, ACTR6, ADAR, AFAP1, AFTPH, AGAP9, AIPL1, AKAP17A, AKIRIN2, ALG11, ALG5, ALG8, ALYREF, ANAPC1, ANAPC10, ANAPC13, ANAPC15, ANKLE2, ANKRD39, ANKRD52, ARF1, ARHGAP1, ARHGAP45, ARID4B, ASXL1, ATAD3C, ATAD5, ATMIN, ATP5ME, ATRX, BANP, BCKDK, BCL2, BCL2L1, BCLAF1, BET1, BFAR, BRD2, BUB1, C15orf40, C18orf21, C19orf53, CADPS2, CCDC127, CCDC7, CCDC77, CCNA2, CCND3, CCT2, CCT7, CENPS, CEP350, CEP44, CHAF1A, CHCHD1, CHERP, CHMP4B, CLN5, CNOT11, CNOT3, COMMD8, COPS7B, CPOX, CRH, CTDSP2, CWC22, CYP4F3, DCTN2, DDB2, DDOST, DDX24, DEFB106A, DEFB106B, DEK, DET1, DGKQ, DHFR, DHX15, DLGAP5, DNAH10, DNAJB11, DNAJB6, DNAJC19, DNTTIP2, ECT2, EI24, EIF3A, EIF4E2, EIF4G2, EIF5B, EP300, ERCC8, ERH, EZH2, FAM32A, FAM50A, FANCG, FKBP9, FKBPL, FRG2, GAR1, GEMIN2, GET1, GET1-SH3BGR, GGPS1, GID8, GLRX3, GMEB1, GOLGA6A, GOLGA6B, GOLGA6L6, GOLGA8N, GOLGA8O, GOLGA8R, GPATCH4, GPN3, GPR22, GRSF1, GTF2F2, GTF2H2, GTF2H2C, GTF3C2, GUK1, H2BC10, H2BC12, H2BC15, HAUS4, HCCS, HDAC7, HEATR3, HECTD1, HNRNPA1, HNRNPDL, HNRNPR, HPN, HSDL2, HSP90B1, ICE1, IDI1, ING2, INO80D, INTS1, INTS8, IPMK, IREB2, KIF11, KNTC1, KPNA4, LAMTOR1, LAMTOR3, LARP7, LAS1L, LEO1, LEPROTL1, LIG4, LIMS1, LINS1, LOC102723502, LOC102723655, LOC102723713, LRP10, LRRC37A, LUC7L2, LYRM2, MAD2L2, MAF1, MAGEB1, MARCHF6, MAT2A, MBD3, MDC1, MED14, MFAP1, MICOS13, MIS12, MMS22L, MNT, MOGS, MRPL28, MRPL37, MRPL58, MSL3, MTFP1, MTIF3, MYSM1, NAPG, NBPF14, NCAPG2, NCLN, NCOA2, NCOA5, NDUFA11, NDUFA12, NDUFA3, NDUFA9, NDUFB4, NDUFB7, NDUFC2, NDUFC2-KCTD14, NDUFS7, NEMF, NFYB, NIFK, NKAPD1, NKX2-1, NOL7, NONO, NOP14, NSRP1, NUP88, NUP98, ODC1, OIP5, OR2T27, OR4F21, PALB2, PAN2, PARN, PAX5, PAXBP1, PCNT, PCYT1A, PEX12, PEX14, PEX26, PI4KA, PLK1, PLK4, POLA2, POLE, POLE3, POTEB, POTEB2, POTEB3, POTEC, POTEG, PPIAL4C, PPIAL4D, PPIAL4E, PPIAL4F, PPP1R15B, PPP4R1, PPP4R3B, PPRC1, PRCC, PRP4K, PRPF31, PRRC2C, PSMA5, PSMD12, PSMD14, PSMD3, PSMD6, PSMD8, PSME3, PTP4A2, RAB6A, RAB7A, RABGEF1, RAMAC, RAMACL, RANBP2, RARS1, RBM15, RBM42, RBM7, RBMX2, RBSN, RCOR1, REV1, RMND5A, RNASE7, RNF225, RPA1, RPL36A, RPL36A-HNRNPH2, RPS10-NUDT3, RPS13, RPS20, RPS27, RPS27A, RPSA2, RREB1, RRP36, RTN4IP1, RTRAF, SAP30BP, SARAF, SARNP, SARS1, SART1, SATB1, SCAF1, SDE2, SDHC, SEC14L1, SECISBP2, SEH1L, SEM1, SENP6, SETDB1, SF3B4, SGF29, SHC1, SHMT1, SIN3B, SKIC2, SLC25A3, SLX1A, SLX1B, SMC2, SMC4, SND1, SNRNP27, SNRPA1, SNRPC, SNRPG, SNW1, SPAG5, SPCS2, SPDYE3, SRBD1, SRCAP, SRFBP1, SRP14, SRP68, SRSF2, SRSF3, SRSF7, SRSF9, SSBP3, STEAP3, STOML2, SULT1A4, SUMO2, SUPT20H, SUPT6H, SWSAP1, SYMPK, SYNCRIP, TAF11, TAF1D, TAF5, TAL1, TFPT, THUMPD1, TIMM8B, TMEM167A, TMEM184B, TMEM208, TMEM87B, TP53TG3, TP53TG3B, TP53TG3C, TP53TG3D, TP53TG3E, TP53TG3F, TRA2B, TRAPPC2B, TRAPPC9, TRRAP, TSEN54, TSGA10IP, TSLIG2, TTC31, TUBA1C, TUBGCP6, TXNDC15, U2AF2, UBE2J1, UFL1, USP18, VPS72, WBP11, WBP4, WTAP, XPO1, XRCC1, YBEY, YJU2B, YWHAE, ZC3H11A, ZFP62, ZMYM4, ZNF407, ZNF506, ZNF511, ZWINT
Column: 41408_2023_863_MOESM4_ESM.pdf-600-ZNF174
Caption: genome-wide CRISPR-Cas9-mediated knockout screens in haploid and diploid KBM7 cells (Fig. 4c, Supplementary Table **3**)  Supplementary Table 3

Genes (420): ABCD1, ACSM4, ADAM9, ADIPOR1, AIMP2, AKAP10, ALKBH1, ALKBH8, ALMS1, ALOX15, AP1B1, APOC4, ARCN1, ARFIP2, ATG14, ATP5MGL, AURKB, BABAM2, BAG6, BAZ1A, BIRC5, BRAP, BRCA1, BRD4, BST1, C19orf67, CARD18, CCDC137, CCDC51, CCSAP, CCT6A, CD22, CDC16, CDC42, CDC50B, CDK11B, CENPI, CENPS-CORT, CENPU, CIAPIN1, CKS2, CLCF1, CLEC18A, CLEC1A, CNBP, CNOT2, CNPY3, CNPY3-GNMT, COA3, COA4, COG6, COMMD10, COMMD2, COPA, CORO7-PAM16, COX19, CPB2, CPSF7, CRIP3, CRIPT, CRISPLD1, CRYBG1, CSPG4, CT45A1, CT45A3, CWF19L1, DDB1, DDHD2, DDRGK1, DDX3X, DENR, DMAC2, DMRT2, DNAJC21, DPF1, DTL, ECSIT, EDF1, EFTUD2, EME1, ESPL1, F2, F2RL2, F5, FAM187B, FAM204A, FASTKD2, FBXL14, FBXW7, FIRRM, FLI1, FMC1-LUC7L2, FOXD4, FOXD4L1, FRG2C, FYB1, GAGE2A, GDAP2, GFUS, GJA5, GNAT3, GNPTAB, GOLGA6L1, GOLGA8M, GOLGA8Q, GPBP1L1, GPI, GPR107, GPS1, GPS2, GSK3A, GSK3B, GTF2H5, H2AB1, H2AC11, H2AC6, H2BC12L, H3-3A, HAUS2, HBA1, HBA2, HDAC8, HEATR5B, HES3, HIBCH, HIF1AN, HILPDA, HMOX2, HNRNPA1L2, HNRNPH3, HSD17B4, HSF2, HTATSF1, IBA57, IFIH1, IFRD2, IK, IKBKG, IL21, IL36R, INHA, INO80E, INTS6, IRF6, JRKL, KANSL2, KAT14, KDM6A, KIF15, KIF18A, KIF20A, KLF16, KMT2B, KRI1, KRT15, KRT222, KRT24, KRTAP11-1, KRTDAP, LCE2A, LENG1, LGALS9B, LIF, LIN54, LINGO1, LMX1B, LOC100652777, LOC102724250, LOC102724334, LRR1, LRRC14, LRRC37A3, LRRC56, LRRC75A, LRRC8C, LRRN3, LRTOMT, LSM1, LSM4, MAD2L1BP, MAGEA6, MAL2, MAP3K2, MAX, MBNL1, MCM3AP, MED29, MIMS1, MIOX, MMACHC, MMD, MORF4L1, MPLKIP, MSL2, MSR1, MTBP, MTOR, MTX2, MYOM2, MZT1, NABP1, NACA2, NANOG, NBN, NBPF1, NBPF11, NCAPH, NDUFA6, NDUFB2, NDUFB6, NDUFB9, NDUFS3, NDUFS8, NEURL3, NFU1, NGLY1, NOTCH3, NQO1, NRDE2, NSL1, NUFIP2, NUP188, NUP62, OC90, OLA1, OR11H1, OR11H12, OR2T7, OR4C16, OR4F17, OR8H2, ORC6, OXTR, PACRG, PAF1, PCDHGA5, PCM1, PDCD7, PDCL3, PDE2A, PDE7A, PEX3, PF4V1, PFKFB3, PHF21A, PHIP, PIAS4, PIERCE2, PIGW, PIP4P2, PKHD1, PLA2G10, PLEKHA2, PLGLB2, PNOC, POLE4, POU2AF1, PPIA, PPIAL4G, PPP4R2, PRCD, PRKCI, PRKCSH, PRM3, PRPF38A, PRPF4, PRR5L, PSCA, PSIP1, PSMA7, PSPC1, PTHLH, PTPN23, PUS1, PYCR1, QTMAN, RAB40AL, RABEP1, RAD52, RAE1, RBCK1, RBM28, RBM33, REDIC1, RERE, REST, REXO1, RGPD1, RGPD2, RGPD5, RGPD6, RGPD8, RIPK2, RLIG1, RNASEH1, RNF113A, RNF168, RNF182, RNPC3, RNPS1, RPL24, RPL29, RPL34, RPL36AL, RPL37, RPS6KA1, RRN3, RUBCN, RUFY3, RUVBL2, S100A5, SASS6, SCAF4, SCAI, SEC31A, SEMA6D, SET, SEZ6L, SF1, SFPQ, SFR1, SFXN5, SIAH2, SKP1, SLC11A2, SLC12A7, SLC33A1, SLC39A9, SLC3A2, SLC7A5, SLF2, SLIRP, SLMAP, SMG1, SMNDC1, SNCG, SNX27, SPAG11A, SPAG11B, SPATA31E1, SPDL1, SPEN, SPINDOC, SPINT1, SPTLC2, SSX5, STAB1, SUGP2, SUGT1, SUMO1, TCOF1, TEX19, TGFBRAP1, THAP4, THOC7, TICRR, TIMM44, TINAGL1, TMA7, TMEM147, TMEM165, TMEM69, TPRG1L, TRAF3IP2, TRAFD1, TRAPPC13, TRAPPC2, TRIM39, TSG101, TSNAXIP1, TSPAN16, TTF1, TTF2, TUBA1A, TUBB2A, TUBGCP2, TXNDC17, TXNL1, TYMP, TYRO3, UBAP1, UBE2A, UBFD1, UFD1, UNC50, UPF1, UQCC1, USF2, USP3, USP39, VCX2, VCX3A, VCX3B, VPS13A, VPS28, VPS41, VSTM1, WARS1, WDR83OS, WDR89, XPO7, XRCC4, YIPF5, YTHDC2, YY1AP1, ZBTB1, ZBTB10, ZC3H13, ZC3H4, ZNF227, ZNF324, ZNF341, ZNF562, ZNF566, ZNF598, ZNF626, ZNF706, ZNF830, ZNF93, ZNF99
Column: 41408_2023_863_MOESM4_ESM.pdf-601-PSMA3
Caption: genome-wide CRISPR-Cas9-mediated knockout screens in haploid and diploid KBM7 cells (Fig. 4c, Supplementary Table **3**)  Supplementary Table 3

Paper: PMC10247733 (part 4 of 15)
